Paper: PMC6157129
Gene lists read by software from the paper's tables and supplementary files (Rummagene). Names were converted to human gene symbols, whatever the organism studied; row order is not kept.

Column: 12919_2018_Article_115.nxml--Gene
Caption: (summarized in Table 1), and the last 100 SNPs are polygenic background effects (Table **2**)  Background polygenic SNPs. All markers are simulated with the same heritability (hg2 = 0.001) affecting triglycerides at visits 3 and 4KIAA1026NUDT17BCL9SETMARSUMF1DMP1MGC48628COL25A1EGFSLIT3RIMS1OPRM1MAD1L1SDK1RNF216ICA1PHF2C10orf46ANGPTL5KIRREL3ETS1C12orf39RTN1TBC1D2BCRAMP1LUSP31BCAS3ANKRD29DOK6RYR1LOC10012PAK7PROCRPTPRT
Genes (31): ANGPTL5, ANKRD29, BCAS3, BCL9, CACUL1, COL25A1, CRAMP1, DMP1, DOK6, EGF, ETS1, ICA1, KIRREL3, MAD1L1, NUDT17, OPRM1, PAK5, PHF2, PROCR, PTPRT, RIMS1, RNF216, RTN1, RYR1, SDK1, SETMAR, SLIT3, SPX, SUMF1, TBC1D2B, USP31
